Paper: PMC11637875
Source: Rummagene, which extracts columns of genes from supplementary tables. Genes are given as human symbols even where the study used another organism, and not in the table's order.

Column: fphar-15-1454957.nxml-TABLE_2-Name
Genes (5): PARP2, PARP6, TIPARP, PARP4, PARP3

Column: fphar-15-1454957.nxml-TABLE_2-Name_1
Genes (6): PARP8, PARP9, PARP11, PARP10, ZC3HAV1, PARP12

Column: fphar-15-1454957.nxml-TABLE_3-Name
Genes (30): ABL2, CLK3, AKT3, ACVR1B, ALK, CHEK2, DCLK2, BRSK2, CLK4, BMPR1B, AKT1, CSK, PTK6, BLK, DAPK1, RAF1, BTK, AURKC, ABL1, BRSK1, BMX, DCLK1, AURKB, BRAF, AXL, TNK2, DDR1, CHEK1, AKT2, CLK1

Column: fphar-15-1454957.nxml-TABLE_3-Name_1
Genes (33): DYRK3, EPHA4, FES, EGFR, FLT1, FGR, FGFR3, EPHB3, EPHA7, EPHA6, FRK, FGFR1, CSF1R, DYRK1B, EPHA2, FER, DDR2, EPHA8, FLT3, DYRK2, FGFR2, FLT4, DYRK1A, EPHB4, EPHA3, HCK, FGFR4, EPHB2, EPHB1, EPHA1, EPHA5, PTK2, DYRK4

Column: fphar-15-1454957.nxml-TABLE_3-Name_2
Genes (36): MUSK, MAP3K11, STK24, ITK, MAPK9, INSR, NEK9, STK10, JAK1, HIPK4, LCK, RPS6KA5, HIPK1, JAK2, MARK3, STK3, MAP3K9, NIM1K, MARK1, KDR, MARK4, NEK2, IGF1R, MAPK8, NEK1, MARK2, MERTK, HIPK3, MAPK10, MINK1, MAP4K5, MET, HIPK2, JAK3, MST1, KIT

Column: fphar-15-1454957.nxml-TABLE_5-Name
Genes (10): PARP11, PARP2, PARP9, PARP6, PARP4, PARP3, PARP12, PARP10, PARP8, TIPARP

Column: fphar-15-1454957.nxml-TABLE_5-Name_1
Genes (9): PARP16, RAD51, NRP2, ZC3HAV1, PARP14, CHEK2, BACH1, PARP15, ATR
